Paper: PMC5668915
Gene lists read by software from the paper's tables and supplementary files (Rummagene). Names were converted to human gene symbols, whatever the organism studied; row order is not kept.

Column: main.nxml--Targets
Caption: assessed for their stability of expression in three independent cultures of PSC-derived RPE cells (**Table 1**)  Assessment of stability of expression of housekeeping genes in PSC-derived RPE cells18sGAPDHHPRT1GUSBACTBB2MRPLP0HMBSTBPPGK1UBCPPIA
Genes (11): HPRT1 B2M PPIA HMBS PGK1 GUSB UBC TBP ACTB GAPDH RPLP0
